Gene lists read by software from the paper's tables and supplementary files (Rummagene). Names were converted to human gene symbols, whatever the organism studied; row order is not kept.

Genes (20): HEY2, HPRT1, HES1, CTSK, HES3, HEYL, CALCR, SP7, ACP5, HES5, HEY1, TNFSF11, NOTCH4, NANOG, SOX2, NOTCH3, ALPL, NOTCH2, BGLAP, NOTCH1
Column: v1.xml-Table_1-Gene

Paper: PMC11624087
